Gene lists read by software from the paper's tables and supplementary files (Rummagene). Names were converted to human gene symbols, whatever the organism studied; row order is not kept.

Genes (15): ESCO2, SETD2, AURKB, DOT1L, HAT1, RPS6KA3, DNMT3B, HDAC1, HDAC11, DZIP3, HDAC5, RPS6KA5, KMT2A, SETD1B, SETDB2
Column: 41419_2020_Article_2340.nxml--Gene

Paper: PMC7040187
